Paper: PMC7017280
Source: Rummagene, which extracts columns of genes from supplementary tables. Genes are given as human symbols even where the study used another organism, and not in the table's order.

Column: brainsci-10-00011.nxml--SCA_Type
Genes (5): CACNA1A, GRM1, ATXN7, ATXN3, ATXN1
